Gene lists read by software from the paper's tables and supplementary files (Rummagene). Names were converted to human gene symbols, whatever the organism studied; row order is not kept.

Genes (7): IL10, IL13, IL2, IL4, IL5, IL6, IL7
Column: ijms-19-03689.nxml--Cyt
Caption: of the FDR to 1% (p-value threshold of 0.0049) resulted in 49 significant findings (**Table 5**)  Significant differences in mean transformed cytokine concentration (2 Gy). Effects listed below are described in Table 7GM-CSFIL-10IL-12p70IL-13IL-1BIL-2IL-4IL-5IL-6IL-7IL-8TNFα

Paper: PMC6275019
